Paper: PMC12905195
Gene lists read by software from the paper's tables and supplementary files (Rummagene). Names were converted to human gene symbols, whatever the organism studied; row order is not kept.

Column: 41598_2026_36872_MOESM1_ESM.xlsx-Compound-related_Targets_Part_1-Unnamed_4
Genes (559): ABCB1 ABCC1 ABCG2 ABL1 ABO ACADM ACAT1 ACE ACHE ACP1 ACP3 ADAM17 ADAM33 ADH1B ADH1C ADH5 ADK ADORA1 ADORA2A AGXT AHCY AHR AK1 AKR1A1 AKR1B1 AKR1B10 AKR1C1 AKR1C2 AKR1C3 AKR1C4 AKT1 AKT2 ALAD ALB ALDH1A2 ALDH1B1 ALDH2 ALDOA ALK ALOX12 ALOX15 ALOX5 ALPI AMD1 AMY1A AMY2A ANG ANXA5 APAF1 APCS APEX1 APOA2 APP APRT AR ARF1 ARF4 ARF6 ARG1 ARG2 ARHGAP1 ARL5A ARL5B ARSA ATIC ATOX1 AURKA AURKB AVPR2 AXL AZGP1 B3GAT1 BACE1 BAG1 BCAT2 BCHE BCL2L1 BHMT BIRC7 BLVRB BMP2 BMP7 BRAF BST1 BTK C1R C1S C8G CA1 CA12 CA13 CA14 CA2 CA3 CA4 CA5A CA5B CA6 CA7 CA9 CALM1 CAMK2B CANT1 CASP1 CASP3 CASP7 CAT CBR1 CBS CCL5 CCNA2 CCNB1 CCNB2 CCNB3 CCR4 CD1A CD209 CD81 CDA CDC25A CDC25B CDC42 CDK1 CDK2 CDK5 CDK5R1 CDK6 CDK7 CDK9 CES1 CES2 CFB CFD CHEK1 CHIT1 CLC CLEC4M CLIC1 CLK1 CLPP CMA1 CPB1 CRABP2 CRAT CRYAB CRYZ CSK CSNK1G2 CSNK2A1 CTNNA1 CTSB CTSD CTSF CTSG CTSK CTSL CTSS CTSV CXCR1 CYP17A1 CYP19A1 CYP1A1 CYP1A2 CYP1B1 CYP2C8 CYP2C9 DAPK1 DCK DCPS DCXR DDX39B DDX6 DHCR24 DHFR DHODH DOT1L DPEP1 DPP4 DRD4 DTYMK DUSP6 DUT EEA1 EED EGFR EIF4E ELANE ELAVL1 ELAVL3 EPHA1 EPHA2 EPHA3 EPHA4 EPHA5 EPHA6 EPHA7 EPHA8 EPHB1 EPHB2 EPHB3 EPHB4 EPHB6 EPHX2 ERAP1 ERBB4 ERI1 ESR1 ESR2 ESRRA ESRRB ESRRG EZH2 F10 F11 F2 F3 F7 FABP3 FABP4 FABP5 FABP6 FABP7 FAP FCAR FDPS FECH FGF1 FGF2 FGFR1 FGFR2 FGG FHIT FKBP1A FKBP1B FKBP3 FLT3 FNTA FOLH1 FPGS FUT7 FYN G6PD GALE GALK1 GART GATM GBA1 GC GCDH GCK GLO1 GLRX GLTP GM2A GMPR GMPR2 GNPDA1 GP1BA GPBAR1 GPI GPR35 GRB2 GSK3B GSR GSS GSTA1 GSTA3 GSTM1 GSTM2 GSTO1 GSTP1 GSTT2B GSTZ1 HADH HAGH HCK HDAC8 HEXB HGF HINT1 HK1 HMGCR HMOX1 HNF4G HNMT HPGDS HPN HPRT1 HRAS HSD11B1 HSD17B1 HSD17B11 HSD17B2 HSP90AA1 HSP90AB1 HSPA1A HSPA8 ICAM2 IGF1 IGF1R IL2 IMPA1 IMPDH1 IMPDH2 INSR ISG20 ITGAL ITK ITPKA IVD JAK2 JAK3 JUN KAT2B KCND3 KDM4E KDR KIF11 KIF5B KIT KLK7 KMT5A KYAT1 LCK LCN2 LDHB LGALS2 LGALS3 LGALS7 LPA LSS LTA4H LTF LYZ MAN1B1 MAOA MAOB MAP2K1 MAPK1 MAPK10 MAPK12 MAPK14 MAPK8 MAPKAPK2 MAPT MCL1 MDM2 ME2 MET METAP1 METAP2 MIF MME MMP1 MMP12 MMP13 MMP16 MMP2 MMP3 MMP7 MMP8 MMP9 MPG MPO MTAP MTHFD1 MYLK NCS1 NDST1 NEK2 NEK6 NME2 NMNAT1 NMNAT3 NNT NOS2 NOS3 NOX4 NPC1 NPC1L1 NPR3 NQO1 NQO2 NR1H2 NR1H3 NR1H4 NR1I2 NR1I3 NR3C1 NR3C2 NT5M NUAK1 NUDT9 OAT OTC P4HB PADI4 PAH PAK5 PAK6 PAPSS1 PARP1 PCK1 PCMT1 PCTP PDE3B PDE4B PDE4D PDE5A PDHB PDK2 PDPK1 PFKFB1 PGF PGR PIK3CG PIK3R1 PIM1 PITPNA PKIA PKLR PKN1 PLA2G10 PLA2G1B PLA2G2A PLAU PLEKHA4 PLG PLK1 PMS2 PNMT PNP PNPO POLA1 POLB PPARA PPARD PPARG PPCDC PPIA PPP1CC PPP5C PRDX5 PRKACA PRKCQ PROCR PSAP PSPH PTK2 PTPN1 PTPN11 PTPN2 PTPN6 PTPRF PTPRS PYGL QPCT RAB11A RAB5A RAB9A RAC1 RAC2 RAF1 RAN RAP2A RARA RARB RARG RBBP4 RBBP7 RBP4 REG1A RELA REN RFK RHEB RHOA RIDA RNASE2 RNASE3 RNASE4 RND3 RORA RORC RPS6KA3 RTN4R RXRA RXRB SAE1 SDS SEC14L2 SELE SELP SENP7 SERPINA1 SERPINA6 SERPINE1 SETD7 SHBG SHMT1 SIRT5 SLC22A12 SNRPA SOD2 SORD SPARC SPR SRC SRD5A2 SREBF2 SRM ST14 ST6GAL1 STAT1 STAT3 STS SULT1A1 SULT1E1 SULT2A1 SULT2B1 SUZ12 SYK TAP1 TEK TERT TGFB2 TGFBR1 TGFBR2 TGM2 TGM3 THRA THRB TK1 TNK2 TNNC1 TOP2A TPH1 TPI1 TPSB2 TRAPPC3 TRDMT1 TREM1 TTPA TTR TYMP TYMS TYR UAP1 UBA2 UCK2 UMPS USP7 VDR WARS1 WAS XDH XIAP YARS1 ZAP70

Column: 41598_2026_36872_MOESM1_ESM.xlsx-Compound-related_Targets_Part_2-Unnamed_4
Genes (526): ABCB1 ABCC1 ABCG2 ABL1 ABO ACADM ACAT1 ACE ACE2 ACHE ACP1 ACP3 ADAM17 ADAM33 ADAMTS4 ADH1B ADH1C ADH5 ADK ADORA1 AGXT AHCY AK1 AKR1B1 AKR1B10 AKR1C1 AKR1C2 AKR1C3 AKT1 AKT2 ALAD ALB ALDH2 ALDOA ALOX12 ALOX15 ALOX5 ALPI ALPL AMD1 AMY1A AMY2A ANG ANXA5 APAF1 APCS APOA2 APP APRT AR ARF1 ARF4 ARG1 ARG2 ARHGAP1 ARL5A ARSA ATIC ATOX1 AURKA AZGP1 B3GAT1 BACE1 BAG1 BCAT2 BCHE BCL2L1 BCL9 BHMT BIRC7 BLVRB BMP2 BMP7 BRAF BST1 BTK C1R C1S C8G CA1 CA12 CA2 CA3 CA4 CA5A CA5B CA6 CA7 CA9 CALM1 CANT1 CASP1 CASP3 CASP7 CBR1 CBS CCL5 CCNA2 CCNB3 CCNT1 CCR4 CD1A CD209 CD38 CD81 CDA CDC25A CDC25B CDC42 CDK2 CDK5R1 CDK6 CDK7 CES1 CES2 CFB CFD CHEK1 CHIT1 CLC CLEC4M CLIC1 CLK1 CLPP CMA1 CPB1 CRABP2 CRAT CRYAB CRYZ CSK CSNK1G2 CSNK2A1 CSNK2A2 CSNK2B CTNNA1 CTSB CTSD CTSF CTSG CTSK CTSL CTSS CTSV CYP17A1 CYP19A1 CYP1A1 CYP1A2 CYP1B1 CYP2C8 CYP2C9 DAPK1 DCK DCPS DCXR DDX39B DDX6 DHCR24 DHFR DHODH DOT1L DPEP1 DPP4 DTYMK DUSP6 DUT EEA1 EED EGFR EIF4E ELANE ELAVL1 ELAVL3 EPHA1 EPHA2 EPHA3 EPHA4 EPHA5 EPHA6 EPHA7 EPHA8 EPHB1 EPHB2 EPHB3 EPHB4 EPHB6 EPHX2 ERBB4 ERI1 ESR1 ESR2 ESRRA ESRRG EZH2 F10 F11 F2 F3 F7 FABP3 FABP4 FABP5 FABP6 FABP7 FAP FDPS FECH FGF1 FGF2 FGFR1 FGFR2 FGG FHIT FKBP1A FKBP1B FKBP3 FLT3 FNTA FOLH1 G6PD GALE GALK1 GART GC GCDH GCK GLO1 GLRX GLTP GM2A GMPR GMPR2 GNPDA1 GP1BA GPBAR1 GPI GPR35 GRB2 GRK6 GSK3B GSR GSTA1 GSTA3 GSTM1 GSTM2 GSTO1 GSTP1 GSTT2B GSTZ1 HADH HAGH HCK HDAC8 HEXB HGF HINT1 HK1 HMGCR HMOX1 HNF4G HNMT HPGDS HPN HPRT1 HRAS HSD11B1 HSD17B1 HSD17B11 HSD17B2 HSP90AA1 HSP90AB1 HSPA8 ICAM2 IDO1 IGF1 IGF1R IL2 IMPA1 IMPDH1 IMPDH2 INSR ISG20 ITGAL ITK ITPKA IVD JAK2 JAK3 KARS1 KAT2B KCNA1 KCNA2 KCNA3 KCNA4 KCNA5 KCNA6 KCNA7 KCND3 KCNMA1 KCNN1 KCNN2 KCNN4 KDM4E KDR KIF11 KIF5B KIT KMT5A KYAT1 LCK LCN2 LDHB LGALS2 LGALS3 LGALS7 LSS LTA4H LYZ MAN1B1 MAOA MAOB MAP2K1 MAPK1 MAPK10 MAPK12 MAPK14 MAPK8 MAPKAPK2 MDM2 ME2 MET METAP1 METAP2 MIF MME MMP1 MMP12 MMP13 MMP16 MMP2 MMP3 MMP7 MMP8 MMP9 MPO MTAP MTHFD1 NAE1 NCS1 NDST1 NEK6 NME2 NMNAT1 NMNAT3 NNT NOS2 NOS3 NOX4 NPC1L1 NPR3 NQO1 NQO2 NR1H2 NR1H3 NR1H4 NR1I2 NR1I3 NR3C1 NR3C2 NT5M NUAK1 OAT OTC PADI4 PAH PAK5 PAK6 PAPSS1 PARP1 PCK1 PCMT1 PCTP PDE3B PDE4B PDE4D PDE5A PDHB PDK2 PDPK1 PGA4 PGD PGF PGR PIK3CG PIK3R1 PIM1 PITPNA PKLR PKN1 PLA2G10 PLA2G2A PLAT PLAU PLEKHA4 PLK1 PMS2 PNMT PNP PNPO POLA1 POLB PPARA PPARD PPARG PPCDC PPIA PPP1CC PPP5C PRKCQ PROCR PSAP PTK2 PTPN1 PTPN11 PTPN2 PTPN6 PTPRF PTPRS PYGL QPCT RAB11A RAB5A RAB9A RAC1 RAC2 RAF1 RAN RAP2A RARA RARB RARG RBBP4 RBBP7 RBP4 REG1A RELA REN RFK RHEB RHOA RIDA RNASE2 RNASE3 RNASE4 RND3 RORA RORC RTN4R RXRA RXRB S100A9 SDS SEC14L2 SELE SELP SERPINA1 SERPINA6 SETD7 SHBG SHMT1 SIRT5 SOD2 SORD SPR SRC SRD5A2 SREBF2 SRM ST14 ST6GAL1 STAT1 STS SULT1A1 SULT1E1 SULT2A1 SULT2B1 SUZ12 SYK TAP1 TEK TERT TGFB2 TGFBR1 TGM2 TGM3 THRA THRB TK1 TNK2 TNKS TNKS2 TNNC1 TOP1 TPH1 TPI1 TPSB2 TRAPPC3 TRDMT1 TREM1 TTPA TTR TYMP TYMS TYR UAP1 UCK2 UMPS USP7 VDR VEGFA WARS1 WAS XDH XIAP YARS1 ZAP70

Column: 41598_2026_36872_MOESM1_ESM.xlsx-Compound-related_Targets_Part_3-Unnamed_4
Genes (500): ABCB1 ABCC1 ABCG2 ABL1 ABO ACADM ACAT1 ACE ACHE ACP3 ADAM17 ADAM33 ADH1B ADH1C ADH5 ADK AHCY AHR AK1 AKR1B1 AKR1B10 AKR1C1 AKR1C2 AKR1C3 AKT1 AKT2 ALB ALDH2 ALDOA ALOX12 ALOX15 ALOX5 AMD1 AMY1A AMY2A ANG ANXA5 APAF1 APEX1 APOA2 APRT AR ARG1 ARG2 ARHGAP1 ARL5A ARSA ATG4B ATIC ATOX1 AURKA AURKB AZGP1 B3GAT1 BACE1 BAG1 BCAT2 BCHE BCL2L1 BHMT BIRC7 BLVRB BMP2 BMP7 BRAF BST1 BTK C1R C1S CA1 CA12 CA13 CA14 CA2 CA3 CA4 CA5A CA6 CA7 CA9 CALM1 CASP1 CASP3 CASP7 CBR1 CBS CCL5 CCNA1 CCNA2 CCND1 CCNT1 CD1A CD209 CDA CDC25A CDC25B CDC42 CDK1 CDK2 CDK4 CDK5R1 CDK6 CES1 CFB CFD CHEK1 CHIT1 CLEC4M CLK1 CLPP CMA1 CNR1 CNR2 CRABP2 CREB1 CRYAB CRYZ CSK CSNK1G2 CSNK2A1 CTNNA1 CTSB CTSD CTSF CTSG CTSK CTSS CYP17A1 CYP19A1 CYP1A1 CYP1A2 CYP1B1 CYP2C8 CYP2C9 DAPK1 DCK DCPS DCXR DHCR24 DHFR DHODH DOT1L DPEP1 DPP4 DTYMK DUSP6 DUT EEA1 EGFR EIF4E ELANE ELAVL1 ELAVL3 ENPP2 EPHA1 EPHA2 EPHA3 EPHA4 EPHA5 EPHA6 EPHA7 EPHA8 EPHB1 EPHB2 EPHB3 EPHB4 EPHB6 EPHX2 ERBB2 ERBB4 ERI1 ESR1 ESR2 ESRRA ESRRG F10 F11 F2 F3 F7 FAAH FABP3 FABP4 FABP6 FABP7 FAP FDPS FECH FGF2 FGFR1 FGFR2 FGG FGR FHIT FKBP1A FKBP1B FKBP3 FLT3 FLT4 FNTA FNTB FOLH1 G6PD GALE GALK1 GART GBA2 GC GCDH GCK GLO1 GLTP GM2A GMPR GMPR2 GNPDA1 GP1BA GPBAR1 GPI GPR18 GPR35 GRB2 GRK6 GSK3B GSR GSTA1 GSTA3 GSTM1 GSTM2 GSTP1 GSTT2B GSTZ1 HADH HAGH HAO1 HCK HDAC8 HEXB HIF1A HINT1 HK1 HKDC1 HMGCR HMOX1 HNF4G HNMT HPN HPRT1 HRAS HSD11B1 HSD17B1 HSD17B11 HSD17B2 HSD17B3 HSP90AA1 HSP90AB1 HSPA1A HSPA8 IGF1 IGF1R IL2 IMPA1 IMPDH1 IMPDH2 INSR ISG20 ITGAL ITK ITPKA IVD JAK2 JAK3 KAT2B KDM4E KDR KIF11 KIT KMT5A KYAT1 LCK LCN2 LDHB LGALS2 LGALS3 LGALS7 LPAR1 LPAR2 LPAR3 LPAR4 LPAR5 LPAR6 LTA4H LYN LYZ MAN1B1 MAOA MAOB MAP2K1 MAP3K8 MAPK1 MAPK10 MAPK14 MAPKAPK2 MAPT MDM2 ME2 MET METAP1 METAP2 MIF MME MMP1 MMP12 MMP13 MMP16 MMP2 MMP3 MMP7 MMP8 MMP9 MPG MPO MTAP MTHFD1 MYLK NCS1 NDST1 NEK6 NME2 NMNAT1 NMNAT3 NOS2 NOS3 NOX4 NPC1 NPC1L1 NQO1 NQO2 NR0B1 NR1H2 NR1H3 NR1H4 NR1I2 NR1I3 NR3C1 NR3C2 NR4A1 NT5M NUAK1 NUDT9 OAT OTC OXER1 PAH PAM PAPSS1 PARP1 PCK1 PCMT1 PCTP PDE3B PDE4B PDE4D PDE5A PDGFRB PDHB PDK2 PDPK1 PGF PGR PIK3CG PIK3R1 PIM1 PITPNA PKLR PKN1 PLA2G10 PLA2G2A PLAU PLK1 PLK4 PNMT PNP POLA1 POLH POLI PPARA PPARD PPARG PPCDC PPIA PPP1CC PPP5C PRKCA PRKCQ PROCR PSAP PTAFR PTK2 PTPN1 PTPN11 PTPRS PYGL QPCT RAB11A RAB5A RAB9A RAC1 RAC2 RAF1 RAN RAP2A RARA RARB RARG RBP4 REG1A RELA REN RFK RHEB RHOA RNASE2 RNASE3 RNASE4 RND3 RORA RORC RXRA RXRB RXRG S100A9 SDS SEC14L2 SELE SELP SERPINA1 SERPINA6 SETD7 SHBG SHMT1 SIRT5 SLC22A6 SMAD3 SOD2 SORD SPR SQLE SRC SRD5A1 SRD5A2 SREBF2 SRM ST14 ST6GAL1 STAT1 STS SULT1A1 SULT1E1 SULT2A1 SULT2B1 SYK TAP1 TAS2R31 TEK TGFB2 TGFBR1 TGFBR2 TGM3 THRA THRB TK1 TNK2 TNKS TNKS2 TNNC1 TNNI3 TNNT2 TOP2A TPH1 TPI1 TPSB2 TRAPPC3 TRDMT1 TREM1 TRPV1 TTPA TTR TYMS UAP1 UCK2 UGCG UMPS VDR WARS1 WAS XDH XIAP YARS1 ZAP70

Column: 41598_2026_36872_MOESM1_ESM.xlsx-Disease-related_Targets_Part_1-Unnamed_3
Genes (815): A2M AARS1 AARS2 ABCA1 ABCB1 ABCC6 ABCC8 ABCC9 ABCD1 ABCG5 ABCG8 ACAD9 ACE ACE2 ACHE ACO2 ACSL4 ACTA2 ACTB ACTC1 ACVRL1 ADA ADA2 ADAM10 ADAM17 ADAMTS13 ADAR ADCY5 ADD1 ADD3 ADGRG1 ADIPOQ ADM ADORA2A ADRB1 ADRB2 ADSL AGER AGK AGT AGTR1 AGTR2 AHSG AIF1 AIFM1 AIMP1 AKT1 AKT3 ALB ALDH2 ALG14 ALOX5 ALOX5AP ALPL ANGPT1 ANGPT2 ANK2 ANXA5 AP4B1 APLN APOA1 APOA2 APOA5 APOB APOC3 APOE APOH APP AQP4 ARFGEF2 ARG1 ARHGEF6 ARMS2 ARSA ASL ASPM ASS1 ASTN2 ATL1 ATM ATN1 ATP13A2 ATP1A2 ATP1A3 ATP6AP2 ATP7A ATP7B ATRIP ATRX AVP B2M BACE1 BAP1 BAX BCHE BCL2 BCL2L1 BCS1L BDNF BICD2 BMP2 BMP7 BRAF BRCA2 BRCC3 C3 CACNA1A CACNA1C CACNA1D CACNA2D1 CACNB2 CALCA CALM1 CALM3 CALR CASK CASP1 CASP3 CASP8 CAT CAV1 CAV3 CBS CC2D1A CCL2 CCL3 CCL5 CCM2 CCR2 CCR5 CCT7 CD14 CD34 CD36 CD40 CD40LG CD59 CDC5L CDH2 CDH5 CDK5 CDKL5 CDKN2A CDKN2B CETP CFH CFHR1 CFHR3 CHAT CHD1 CHKA CKB CKM CLCN1 CLCN2 CLDN5 CLN3 CLN5 CLU CNR1 COG2 COL1A1 COL1A2 COL3A1 COL4A1 COL4A2 COL5A1 COL5A2 COL6A2 COLGALT1 COMT COQ2 COQ4 COQ8A COX15 COX6B1 CP CPA6 CPS1 CPT2 CREB1 CREBBP CRKL CRP CSF1R CSF2 CSF3 CSRP3 CST3 CTLA4 CTNNB1 CTSA CTSD CX3CR1 CXCL10 CXCL12 CXCL8 CXCR4 CYBA CYCS CYP11B2 CYP27A1 CYP2C19 CYP2C9 CYP3A4 DARS2 DCX DGUOK DIAPH1 DLG4 DLL1 DLL4 DMD DNAH8 DNM1L DNM2 DNMT3A DOHH DRD1 DYNC1H1 DYNC2H1 EBF3 EDN1 EDNRA EGF EGFR EIF2AK3 EIF2B2 EIF2B3 EIF2B5 ELMO2 ELN ENG ENO2 ENPP1 ENTPD1 EOGT EPHB4 EPHX2 EPO EPOR EPRS1 ERCC2 ERF ESR1 F10 F11 F12 F13A1 F2 F2R F3 F5 F7 F8 FABP3 FARS2 FAS FASTKD2 FBN1 FBXL4 FCGR2A FGA FGB FGF17 FGF2 FGF23 FGF8 FGFR1 FGFR2 FGG FH FIG4 FKRP FKTN FLNA FLNC FLT1 FMR1 FN1 FOS FOXC1 FTO G6PD GAA GAD1 GALC GALK1 GAMT GATA4 GATA6 GATM GBA1 GCDH GCH1 GCLC GCLM GDF15 GDF2 GDNF GFAP GJA1 GJA4 GJA5 GLA GLB1 GLUL GNAQ GNAS GNB1 GNB3 GP1BA GP6 GPC3 GPT GPT2 GPX3 GRIA3 GRIN1 GRIN2A GRIN2B GRIP1 GRN GSK3B GSN GSR GTPBP3 GUCY1A1 GYS1 H3-3A HABP2 HBB HCN4 HDAC9 HFE HGF HIF1A HLA-B HLA-DQB1 HLA-DRB1 HMGB1 HMGCR HMOX1 HNRNPH2 HP HPRT1 HRAS HSD17B10 HSD17B4 HSPA1A HSPA4 HSPA8 HSPB8 HSPD1 HTR1A HTR2A HTRA1 HTT ICAM1 IDE IDH1 IDH2 IDS IFIH1 IFNG IGF1 IGF1R IGF2 IL10 IL12B IL13 IL17A IL18 IL1A IL1B IL1RN IL2 IL33 IL4 IL6 INS INSR ISCA2 ITGA2 ITGA2B ITGAM ITGB1 ITGB2 ITGB3 ITM2B ITPR1 IVD JAG1 JAK2 JAM2 JAM3 JUN KARS1 KAT6B KCNA5 KCND3 KCNE1 KCNE2 KCNH2 KCNJ2 KCNJ5 KCNMA1 KCNQ1 KCNQ2 KDR KL KLF4 KLHL3 KNG1 KRAS KRIT1 LAMA2 LAMB1 LAMP2 LARS2 LCAT LCN2 LDB3 LDLR LDLRAP1 LEP LGALS2 LGALS3 LIPC LMNA LMNB1 LONP1 LOX LPA LPL LRP1 LRP6 LRP8 LRRK2 LTA LYRM7 LYZ MAML1 MAOA MAP2 MAP2K1 MAPK1 MAPK14 MAPK3 MAPK8 MAPT MAX MB MBL2 MBP MCPH1 MECP2 MED12 MEF2A MEF2C MEFV MFN2 MGP MLC1 MLH1 MMACHC MME MMP1 MMP2 MMP3 MMP9 MMUT MPL MPO MT-ATP6 MT-ATP8 MT-CO1 MT-CO2 MT-CO3 MT-CYB MT-ND1 MT-ND2 MT-ND4 MT-ND5 MT-ND6 MTHFR MTO1 MTOR MTR MTRR MYBPC3 MYH11 MYH6 MYH7 MYL2 MYL3 MYL4 MYLK MYPN NAGA NAGLU NARS2 NCF1 NDE1 NDP NDUFA1 NDUFAF1 NDUFAF2 NDUFAF5 NDUFS1 NDUFS4 NDUFS6 NDUFS7 NDUFV1 NEFL NES NF1 NF2 NFE2L2 NFKB1 NGB NGF NHLRC2 NKX2-5 NKX2-6 NLRP12 NLRP3 NOS1 NOS2 NOS3 NOTCH1 NOTCH2 NOTCH2NLC NOTCH3 NOTCH4 NPC1 NPC2 NPPA NPPB NPY NR3C2 NT5E NTRK1 NTRK2 OCLN OFD1 OLR1 OSMR OTC P2RY12 PAFAH1B1 PANK2 PARK7 PARP1 PAX6 PCCA PCCB PCNT PCSK9 PDCD10 PDE3A PDE4D PDE5A PDGFB PDGFRB PDHA1 PECAM1 PEX2 PEX6 PF4 PGF PHACTR1 PIGA PIGM PIK3C2A PIK3CA PIK3CG PIK3R5 PINK1 PITX2 PKD1 PLA2G6 PLA2G7 PLAT PLAU PLCB1 PLG PLP1 PMM2 PNP POLG POLG2 POLR3A POLR3B POMC PON1 PON2 PPARA PPARG PPARGC1A PPBP PPT1 PRF1 PRKAG2 PRKAR1A PRKCG PRKCH PRKG1 PRKN PRNP PROC PROCR PROZ PRRT2 PRTN3 PSAP PSEN1 PSEN2 PSMA6 PTEN PTGIS PTGS1 PTGS2 PTH PTPN11 PTX3 PVALB QARS1 RAB27A RAB3GAP2 RAF1 RASA1 RBFOX3 RBM8A RBPJ RELN REN RET RETN RHOA RNASEH2A RNASEH2B RNASEH2C RNF213 RNF216 ROBO1 RRM2B RYR2 S100B SAMD9 SAMHD1 SCARB2 SCIN SCN10A SCN1A SCN1B SCN3B SCN5A SCN8A SCO1 SDHA SDHB SELE SELP SERPINA1 SERPINA3 SERPINC1 SERPINE1 SERPINF2 SERPINI1 SETD2 SETX SGCD SGCE SH2B3 SHANK3 SHH SHOC2 SIRT1 SIX3 SKI SLC17A5 SLC19A2 SLC1A2 SLC1A3 SLC20A2 SLC25A4 SLC2A1 SLC2A10 SLC6A3 SLC6A4 SLC9A1 SLIT2 SLMAP SMAD2 SMAD3 SMAD4 SMARCA4 SMARCAL1 SMC1A SMPD1 SMTN SNCA SNX14 SOD1 SOD2 SON SORL1 SORT1 SOS1 SOST SOX2 SOX3 SPARC SPAST SPG11 SPG7 SPP1 SPR SPTAN1 SQSTM1 SRC STAT1 STAT3 STIM1 STXBP1 SUCLA2 SULT1A3 SUMF1 SUOX SURF1 SYN1 SYNE2 SYNGAP1 SYP TARDBP TBXA2R TCAP TEK TERT TF TFPI TGFB1 TGFB2 TGFB3 TGFBR1 TGFBR2 TGFBR3 TH THBD THBS1 THPO THSD1 TIMP1 TIMP3 TLR2 TLR4 TMEM126A TMEM126B TMEM127 TMEM70 TNF TNFRSF11B TNFRSF1A TNFSF4 TNNI3 TNNT2 TOR1A TP53 TPP1 TRAPPC11 TRDN TREM2 TREX1 TRIM8 TRIT1 TRPM4 TSC1 TSC2 TSPO TTN TTR TUBA1A TUBB TUBB3 TUG1 TWIST1 TWNK TYROBP UBE3A UCP2 USP18 USP8 VCAM1 VCL VCP VDR VEGFA VHL VKORC1 VLDLR VPS13A VTN VWF WDR45 WDR62 WFS1 WRN XDH XPR1 XRCC1 XRCC4 XYLT1 XYLT2 ZSWIM6

Column: 41598_2026_36872_MOESM1_ESM.xlsx-Disease-related_Targets_Part_2-Unnamed_3
Genes (720): A2M ABCA1 ABCB1 ABCC6 ABCC8 ABCG1 ABCG2 ABCG8 ABO ACE ACE2 ACKR3 ACOT4 ACTA2 ACTB ACYP2 ADA ADA2 ADAM10 ADAM17 ADAMTS1 ADAMTS13 ADAMTS7 ADCYAP1R1 ADD1 ADGRA2 ADH1B ADIPOQ ADIPOR2 ADM ADORA2A ADRA2A ADRA2B ADRA2C ADRB1 ADRB2 AGER AGT AGTR1 AGTR2 AGXT2 AHCY AHR AHSG AIM2 ALB ALCAM ALDH1A1 ALDH1L1 ALDH2 ALKBH8 ALOX15 ALOX5 ALOX5AP ALPL AMBP ANGPT1 ANGPT2 ANGPTL3 ANGPTL4 ANKS1A ANXA2 ANXA3 ANXA5 AOC3 APEX1 APLN APLNR APOA1 APOA5 APOB APOC2 APOC3 APOD APOE APOH APOL1 APOM APP AQP4 ARF1 ARHGEF10 ARL6IP6 ASPM ASXL2 ATG5 ATP13A2 ATP7B AVP B2M BACH1 BAK1 BARD1 BCO2 BDNF BECN1 BHMT BIRC5 BLVRB BRAP BRCA2 BRINP3 BSG C14orf119 C1QA C1QTNF3 C1QTNF9 C3 C4B C5 CACNA1B CACNA1C CACNA2D1 CALCA CALM1 CAPN10 CARD8 CASP3 CASP8 CAT CAV1 CBS CCL11 CCL2 CCL5 CCR2 CCR5 CD14 CD163 CD274 CD28 CD34 CD40 CD40LG CD59 CD74 CDC42 CDH13 CDH5 CDKN2A CDKN2B CEACAM1 CELSR1 CELSR2 CETP CFH CFHR4 CFHR5 CHI3L1 CHUK CKM CLEC16A CLU CMPK2 CNNM2 CNOT6L CNR1 COL3A1 COL4A1 COL4A2 CP CPB2 CPS1 CRP CRY1 CSF2 CSF3 CSF3R CST3 CTLA4 CTNNB1 CTSS CUBN CX3CR1 CXCL1 CXCL10 CXCL12 CXCL16 CXCL8 CXCR2 CYBA CYP11A1 CYP11B2 CYP17A1 CYP1A1 CYP1B1 CYP24A1 CYP2B6 CYP2C19 CYP2C8 CYP2C9 CYP2E1 CYP2J2 CYP2R1 CYP3A4 CYP3A5 CYP4A11 CYP4F2 CYP4V2 DCN DDIT4 DECR1 DEFB4A DHFR DIAPH1 DIO1 DIO3 DKK1 DKK3 DLG4 DOCK7 DOHH DSP DUSP22 ECE1 EDN1 EDNRA EDNRB EFNA1 ENO2 ENOX1 ENPP1 EPHA4 EPHX2 EPO ERCC4 ERN1 ERRFI1 ESR1 F10 F11 F12 F13A1 F13B F2 F2R F3 F5 F7 F8 F9 FABP1 FABP2 FABP3 FABP4 FADD FADS1 FADS2 FAS FCGR2A FCN1 FGA FGB FGF2 FGFR4 FGG FLG FN1 FNDC5 FOLH1 FOXP3 FSTL1 FUS FUT2 G6PD GAA GABRG2 GCG GCH1 GCKR GDF15 GDNF GEM GFAP GGCX GGT1 GH1 GHRH GHRL GJA4 GJB1 GLRX GNMT GP1BA GP6 GP9 GPX1 GPX3 GRIK2 GRIN1 GRIN2B GRM7 GRN GSN GSTA4 GSTM1 GSTO1 GSTO2 GSTT1 GUCY1A1 GZMB HABP2 HAMP HAVCR1 HAVCR2 HBA1 HBB HDAC3 HDAC4 HDAC9 HFE HGF HIF1A HIF3A HJV HLA-DRB1 HMGB1 HMOX1 HNF1A HP HSPA1A HSPA1B HSPA4 HSPA8 HSPB1 HTR2A HTRA1 HVCN1 ICAM1 ICAM3 ID3 IDO1 IFNB1 IGF1 IGFBP1 IGFBP3 IL10 IL10RA IL10RB IL11 IL16 IL17A IL17RC IL18 IL1A IL1B IL1R1 IL1R2 IL1RN IL2 IL20 IL21 IL33 IL33R IL34 IL37 IL38 IL4 IL4R IL5RA IL6 IL6R IL9 IMPA2 INPP5D INSIG1 IRS1 IRX4 ITGA2 ITGA2B ITGA9 ITGAM ITGB1 ITGB2 ITGB3 ITIH4 ITLN1 JAK2 KALRN KCNE2 KCNK17 KCNK2 KCNN4 KDR KITLG KLF4 KLK1 KLKB1 LBP LCAT LCN2 LDHB LDLR LEP LEPR LGALS2 LGALS3 LIPG LOX LPA LPL LRG1 LRP1 LTA LTA4H LTB4R LTB4R2 LTC4S MADD MAFB MALT1 MANF MAP2 MAP2K4 MAPK1 MAPK14 MAPK3 MAPT MAS1 MCF2L MDK MDM2 MEPE MFN2 MGP MIF MMP1 MMP10 MMP12 MMP14 MMP2 MMP3 MMP7 MMP8 MMP9 MOAP1 MPO MRAS MRPS27 MRPS9 MT-ND1 MTAP MTHFD1 MTHFR MTR MTRR MYD88 MYRF MYT1L NAA25 NAMPT NBPF3 NDRG2 NDUFC2 NEFH NEFL NFE2L2 NFKB1 NGB NGF NINJ2 NLGN1 NLRP3 NLRX1 NOS1 NOS2 NOS3 NOTCH1 NOX4 NPPA NPPB NPR3 NPY NQO1 NR1H3 NR3C1 NR3C2 NR4A1 NR4A2 NRGN NT5C2 NTN1 NTNG1 NTS OBI1 OGG1 OLR1 ORM1 OSM P2RY1 P2RY12 P2RY2 PAPPA PARK7 PARP1 PCSK9 PDE11A PDE4D PDE4DIP PDGFC PDGFD PDGFRA PDX1 PEAR1 PECAM1 PEMT PGAM5 PHACTR1 PITX2 PLA2G15 PLA2G2A PLA2G2E PLA2G7 PLAT PLAUR PLEKHG1 PLG PLPP3 PON1 PON2 PON3 PPARA PPARD PPARG PPM1A PRKCH PRL PRNP PROC PROCR PROS1 PROZ PSMA6 PSMB7 PSMB8 PSMB9 PSPH PSRC1 PTEN PTGES PTGS1 PTGS2 PTX3 PYGB RABEP2 RAI1 RAMP1 RAPGEF3 RARRES2 RASD1 RASIP1 RBP4 RBPJ RCAN1 REG3A RETN RNASE3 RNF146 RNF213 RNLS ROPN1 ROS1 RPS15 S100A8 S100A9 S100B S1PR1 SAA1 SAP30 SCG2 SELE SELENOS SELL SELP SELPLG SERBP1 SERPINA1 SERPINA12 SERPINA3 SERPINC1 SERPINE1 SERPINE2 SERPINF2 SERPING1 SERPINI1 SFTPA1 SGK1 SH2B3 SHBG SHH SHISA6 SHMT1 SIGMAR1 SIRT1 SIRT2 SIRT6 SLC11A2 SLC17A3 SLC19A1 SLC19A2 SLC20A2 SLC22A3 SLC22A4 SLC2A1 SLC5A2 SLC6A4 SLC7A11 SLCO1B1 SLCO1C1 SMARCA4 SMG6 SMTN SNCB SOAT1 SOCS1 SOCS3 SOD1 SOD2 SOD3 SORT1 SOS1 SPARCL1 SPP1 SPSB4 SPTBN5 SREBF1 SREBF2 SRSF3 SST ST13 STAT3 STING1 STIP1 STUB1 SUPT3H TAC1 TARDBP TBXA2R TBXAS1 TCF21 TCF7L2 TCN1 TCN2 TEK TERT TET1 TET2 TFPI TGFB1 TGFBR3 THBD THBS1 THPO TIMD4 TIMP1 TIMP3 TIPE2 TLK1 TLR2 TLR4 TLR7 TLR8 TMEM163 TNC TNF TNFAIP6 TNFRSF11B TNFRSF12A TNFRSF1A TNFRSF1B TNFRSF4 TNFRSF9 TNFSF10 TNFSF14 TNFSF4 TNFSF9 TNNI3 TNNT2 TOMM40 TP53 TRAF3 TRAF6 TREM2 TRIB1 TRPM2 TRPM7 TRPV1 TSPYL6 TTLL5 TTN TTR TWIST1 TXN TXNIP UBA6 UCHL1 UCP2 UGT1A1 USF1 VCAM1 VDR VEGFA VKORC1 VWF WDR12 WNT2B WNT7A WRN XBP1 XDH XKR6 XRCC1 XYLB ZBTB41 ZC3H12A ZC3HC1 ZDHHC22 ZFHX3 ZNF208 ZPR1

Column: 41598_2026_36872_MOESM1_ESM.xlsx-14_core_proteins-Protein
Genes (14): AKT1 ALB CASP3 EGFR ESR1 FGF2 HIF1A IGF1 JUN MMP2 MMP9 PPARG SRC STAT3
